Paper: PMC7176739 (part 5 of 8)
Source: Rummagene, which extracts columns of genes from supplementary tables. Genes are given as human symbols even where the study used another organism, and not in the table's order.

Column: 41467_2020_15521_MOESM4_ESM.xlsx-1_15_MM1S_18_nM_Cfz_global-Gene
Caption: phosphorylation and the IR signature are causally linked. To investigate this question, we considered SRSF**1**  Supplementary Data 1
Genes (1788): NDUFA8, MACROH2A1, POLR1C, SCARB2, LEMD3, DNAJC19, TIGAR, NUDC, RBMX, MRRF, ERAP1, MRPL40, TRMT10C, RPS10, HMOX1, PRPF19, FAM50A, SETX, ADSS2, TWF2, TMOD3, ACO1, GALK1, MRPL57, H2BC21, MKI67, NAPG, EIF3B, LYPLA1, HIGD2A, ATP6V1A, ITGB7, NUDT19, NDUFS4, CARS1, SFPQ, LSM6, CYB5R1, RPS21, EIF4B, CANX, SQSTM1, FH, MATR3, UBE2D3, PGRMC2, AK3, BST2, ARPC5L, STIP1, SSU72, MRPS28, TECR, AKR1B1, EIF4A3, PRPSAP2, DDX1, TCOF1, GFM1, CYCS, TMX1, SRP72, PGD, DCAF8, RFC3, CLINT1, HSPA6, CS, SPR, UNC45A, MRPL46, RAB10, TAGLN2, UQCRQ, GATAD2B, FKBP3, PDCD11, WDR5, PGLS, ESD, TPP2, MAVS, PDCD4, LAMTOR2, MAT2B, PCM1, PSMD7, COPB1, DNAJA3, CTSC, CNN2, RPA3, TMPO, ANXA6, NAA15, SHMT2, VPS29, UBE2L3, EIF3I, CHORDC1, G3BP2, PFN1, HGH1, MRPL50, FASN, PPP1CA, SF3B1, CISD1, SRSF3, DPY30, GRPEL1, ARHGAP45, PPP1CB, TXNL1, PFKL, IDH1, RCC1, HINT1, EPRS1, CLNS1A, UGP2, PRDX3, ATP1B3, AIFM1, SARS2, THOP1, RBM28, MTHFD2, POLE3, UAP1, GPX4, ARHGDIB, DCTN1, RPL34, CTPS1, STK4, ELOB, SRPRB, ABHD12, PTPN6, WDR1, NAPA, HNRNPDL, SF3B5, PRKDC, GDI2, CAMK2D, HERPUD1, CTCF, ATP2A3, RARS1, PCK2, CCAR1, HNRNPL, YWHAZ, GAR1, YWHAQ, CIRBP, SRRM1, PSAP, FKBP1A, RPL9, SLC25A5, SNX1, ENO2, BASP1, U2AF1, GGCT, MT-CO2, PHF6, ATIC, MIF, HMGN2, ESYT2, WBP11, CUTA, TBL3, RCC2, HELLS, IRF2BP2, HDGFL2, TCP1, MYDGF, ACP1, RAC1, EEF1B2, PSMA5, PPP1R8, NDUFA13, RBM39, LSM3, MRPL28, GLO1, NDUFS5, MRPS10, SRSF9, PRMT5, TPD52L2, VAV1, MOGS, ACAT1, TUBB8, CHMP4A, ATP6V1B2, MCM5, ISG20, SMC2, NSA2, NPM3, FKBP11, FN1, PFKP, ELOC, ANP32B, BTF3L4, SUCLA2, U2SURP, MAPRE1, FAU, CCT3, MRPL2, DHX9, SAE1, LGALS1, SNX6, HCLS1, SSB, SMU1, MEF2C, LIMD1, TBCA, RPL35A, NDUFB1, PDXK, AHNAK, RPL27A, SCP2, NOLC1, COPS4, H1-10, BSG, CNBP, IWS1, SART3, EIF3F, RPL23, HSD17B4, ACOT7, MAP2K2, LSM5, ATP5MF, TRIM25, HIBCH, HNRNPH3, IGF2BP2, MRPS23, FKBP5, PCCA, ACOT13, ARMC1, PAPSS1, RAP1B, MRPL49, BPNT1, GNG5, TUBA1B, MAP2K1, ELMO1, DUT, KARS1, AASDHPPT, CLTB, NAMPT, PSMB6, SNRPA1, POLR1E, PSMC5, EIF2S1, POLR2I, MRPL37, CTNNBL1, TCEA1, RPL22, MRPL41, UBA5, ZNF326, FAH, SNRNP200, UTP18, KIF5B, BCAP31, NOSIP, LIG3, VDAC3, DLST, ADSL, GPI, UFC1, PABPC1, SNRNP70, PURB, IRAG2, PDHA1, JMJD6, ADPGK, NACA, UGGT1, ACTR1A, TIMM8A, ARFGAP2, MTHFD1L, PPT1, PEA15, OXSM, H2AC21, SF3B6, RPL18A, RTF2, AKR7A2, PPA2, ARPC5, RBM8A, H2BC14, HINT2, PPP2R1A, MCM4, SRM, ALYREF, LMNB2, SNX12, HUWE1, ECH1, CD59, KHDRBS1, MRPL19, DYNC1H1, RPL3, CTSD, GLRX5, CBR1, DHX36, PDAP1, HNRNPU, RRS1, ARPC3, DDX39B, SSR4, LRPPRC, YWHAB, PDIA4, SLIRP, RPL38, HDHD3, MIA3, BAG2, EIF1AX, MRPL3, EIF3A, STOML2, ATP6V1D, LAMB2, MRPS9, NIT1, CHMP4B, PPP2R2A, ILK, BAZ1B, TMA7, KHSRP, LSM4, DDX18, PDS5A, CDV3, HLA-DRB1, HNRNPA0, YTHDF2, GRSF1, PRDX4, UQCRC1, IRF4, STRAP, STT3B, CCT2, SAMM50, TK1, RNH1, MRPL53, GNG7, PRDX1, H2AC6, GPATCH4, TARDBP, RPS3A, API5, TSLIG3B, MRPS34, RPL21, LSS, DDRGK1, PES1, SAFB, PSMD11, GLIPR2, CSTF1, COPS2, BOLA2, RBM14, PSMC4, UBA6, DPP3, EIF6, RPL26, CKS2, PRPF3, EEF1D, EBNA1BP2, PDHB, PRPF31, LAMTOR1, CLPX, YWHAE, PITRM1, CELF2, TFRC, HADHB, CNPY2, MRPS18A, SNRPD3, MRE11, SLC1A4, CAT, NME1, PSPC1, RPRD1B, SLC25A4, HARS1, VCP, TAF15, MRPS16, DNAJC7, PRPF6, DPP7, RPL29, NUBP2, LSP1, MYG1, TKT, STK26, RPAP3, MTAP, DECR1, RFC2, PSMC6, NAP1L1, MYL6, PIP4K2A, CD44, CYRIB, RPS7, PPOX, PSMD9, PSME1, HLA-DRA, ILF3, MAP4, COMTD1, GSTO1, PKP2, SDHB, PPIA, EXOSC3, PPIB, AUH, ACTG1, MTDH, NUP210, EWSR1, AKAP8, NDUFAF2, TASOR2, MCCC1, MCM3, XPO1, PSMB2, MCM7, USP5, SMC4, IFI30, PPIG, SMC3, POLR1A, RPL32, RPL19, ATP5PD, SCFD1, MRPL15, SMCHD1, AIMP1, RUVBL1, RANGAP1, ETF1, PSMA1, CAP1, PAFAH1B1, NTMT1, PITPNB, HAGH, FAHD1, TUBB4B, NCBP2, LMNA, TXNDC5, MRPL1, ACTB, ACAP1, XRCC5, RPS8, RRP12, HSP90AB1, COPS8, APOL2, NDUFB10, SRSF4, PEBP1, PHB1, ATP6V1G1, MTREX, WDR43, STRBP, NAXE, TTC9C, SUB1, METAP2, IST1, BTF3, SLC25A3, RPL10, RNMT, PRPF4, RPS3, RALY, RPF2, ATR, HSP90B1, EIF3G, PMVK, GTF2F2, EZR, DNAJC10, MRPL39, DBNL, SET, AP2B1, RPL28, PMM2, ARHGDIA, RPIA, RPL36, ATP5IF1, NOP10, DHX15, STT3A, DSTN, NDUFA12, GRB2, THRAP3, C19orf53, APEH, RNF20, CDC73, UFL1, LRRFIP1, PCNA, MRPS31, ALDH9A1, PELP1, CIAPIN1, NAA50, NHERF1, NUP88, NANS, MSH6, RNPS1, PRKRA, VDAC2, NOC3L, EIF3J, USP7, CPOX, HNRNPR, CAPRIN1, PCBP1, NUP93, RPL27, UMPS, C1QBP, ETFB, HOMER3, LRRC47, ATP5F1A, CACYBP, PGM2, MRPL45, ADI1, RPL7A, NDUFA6, SEC13, RNASEH2B, ZNF787, SUGT1, DLD, CNDP2, EIF5, EIF4E, THOC3, ACADVL, ME2, NOL10, FARSB, SMARCE1, PNN, DCTN2, TRAF3IP3, FDPS, ERGIC1, RAVER1, MRPS35, SEPTIN6, LDHA, HSD17B10, AP3D1, SCO1, KIF2A, UBL5, RBM22, SEL1L, SLC25A12, RRBP1, RTRAF, RPS11, LUC7L3, M6PR, OCIAD1, ATP2A2, MRPL14, EIF4G1, TUFM, IK, PRDX5, RPRD2, SAP18, ETFA, STK24, TFAM, UBA1, CSTF2T, NFS1, RAD21, RO60, VIM, TPM4, MTCH2, HMOX2, DKC1, MVP, ATP5F1D, CDC5L, FLII, SEC16A, PTRH2, SPCS2, RPA2, PPAT, RAD50, USE1, NDUFS6, ANXA11, PDIA3, CCAR2, VPS4A, DDX27, ANXA5, ANXA4, LCP1, SRPRA, RALA, IDH3G, GET3, HNRNPA1, NHP2, IMMT, FXR1, NDUFB9, SSRP1, FTL, BCAT2, CDC37, HDGF, UBE2V2, GTF2F1, LARP4B, HDDC3, CFL1, NIFK, TXN, FKBP4, VPS28, GNB1, EIF4G2, TXLNA, RBM4, RPS18, NUMA1, MFAP1, PRKCSH, ABCF1, SON, LDHB, RSL1D1, SKP1, GCSH, SRP9, PYM1, RPS23, CKS1B, DDX56, NDUFA10, DDOST, CCDC124, SNRPD1, IMP4, TSG101, MESD, TIMM8B, LARP1, MRPL22, ALDH5A1, FHL1, FECH, GATAD2A, RPL24, OXCT1, DNAJC1, ERLIN2, RPS17, NTPCR, DYNLL1, MRPS22, APIP, RPS16, GLS, SDF2, LIG1, SART1, TSTD1, GLRX, LSM1, RPS4X, DNAJC2, NOP56, HELB, TUBA4A, NDUFAF4, IFI16, RRP1, IL6ST, OXSR1, RAB5C, FBL, COX5B, KPNA2, ADA, DPF2, GAPDH, HSPA4, TTLL12, MRPL48, COPS3, BZW2, BANF1, VBP1, MDH1, GTPBP4, RPS5, PCBP2, NDUFS2, CLIC1, SUCLG2, ATXN10, NCSTN, NONO, MYCBP, CSTB, CHCHD3, HMGN1, RAB7A, TXNRD1, RPS13, ZNF207, PFAS, TIMM50, PARP1, LZTFL1, RPS6, ALDH18A1, DIAPH1, MYO6, PLPBP, LMNB1, ATP5PB, NDUFB4, LPXN, CALU, TMF1, ANKHD1, CHMP2A, FUBP1, MCTS1, DEF6, SRSF11, HNRNPK, GSR, SNX3, UCHL1, CTSB, PREB, SEPTIN7, TIMCC, HSPD1, RPL11, GOT2, SF3B2, MRPL44, CHCHD4, RPA1, MCEE, UQCRH, RBM34, GNB2, ACTR2, RPL31, SEPTIN11, EFTUD2, PTK2B, ANP32E, C12orf57, ELAVL1, SNRPC, RANBP1, VAPB, PUF60, MRTO4, NASP, MTA2, ERO1A, QDPR, HLA-A, RTCB, GNS, SNRNP27, NPM1, COPG1, EDC4, PAFAH1B2, MRPL43, TUBA1C, RANBP3, UGDH, HSPH1, PPP5C, SRSF1, PSMC2, CD74, GUK1, DCTPP1, TNPO1, ARCN1, ARHGEF1, MCCC2, UBAP2L, APEX1, BCCIP, SDF4, INPP5D, LARP7, FAM162A, SEC31A, ATP5PF, ALDH6A1, ICAM3, DNMT1, VPS37B, SRP68, ARHGEF2, CD2BP2, GRHPR, ELAC2, LONP1, AIP, DDX39A, PSMD14, BIN2, NPLOC4, NDUFB6, AARS1, XRCC6, MIX23, IGBP1, H3-7, GYG1, SH3BP1, RBM15, MRPL18, UQCRC2, NSFL1C, TIMM13, RRP9, TSR1, SEPTIN9, KGD4, HCFC1, RPL23A, RAN, PNP, NEK7, NUP98, SH3GLB2, CPSF7, BAG3, NDRG1, NCLN, SNRPE, RPS2, CCT7, IQGAP1, HNRNPF, MCM2, ATP5MG, SOD2, EIF2B3, MRPS15, PGAM5, POLR2L, AKR1A1, MRPS2, PABPN1, SNRPF, ECHS1, COX7C, EIF2A, CRYBB1, PSMC1, USP14, CISD2, NDUFS7, KCNAB2, LRRC59, DNAJC3, NDUFV2, RAD23A, PSMB1, NUBP1, UBE2N, CD70, CLTC, RAC2, EHD4, TIPRL, SF3B4, RPS9, POGZ, USO1, SPTAN1, RNPEP, FDXR, CHTOP, SP100, TPR, UBA2, SEC62, TBL1XR1, TALDO1, PDIA6, NDUFS3, CDC42, PGAM1, VASP, GCDH, MRPL47, CLTA, PRDX2, PGP, IMPDH2, RBM3, TOMM40, H2AX, ADAM10, FAM3C, SYNCRIP, HSPA8, PPP6C, ADNP, RPL7, GOT1, AHCY, SCPEP1, ERH, PEF1, GANAB, PSAT1, SRPK2, DNAJC9, RPL30, NUCB1, MRPL51, H3C15, MACROD1, GSPT1, PKM, HNRNPD, PRPF40A, GNL3, RPSA, NIPSNAP1, ATP13A1, GTF2I, HSPA9, CSDE1, DLAT, TAPBP, NAT10, IDH3B, EEF2, TIMM9, CCDC51, COX6A1, MACF1, WDR36, CMAS, MRPL4, MAPK1, BDH1, PNPT1, ZC3HAV1, FAM120A, PFDN4, SNX5, RRP1B, GCN1, RPL10A, ERP44, ALDOA, NELFE, WARS1, YBX1, EIF3L, CBX5, EXOSC8, DARS2, ACADM, SLTM, CLPP, FUBP3, GNL1, PSMB5, NUDT21, ACAD9, CHERP, NAA10, ATP5PO, PUS1, NIP7, FARSA, PABPC4, SUCLG1, PSMD13, LIN7C, RNF126, PGK1, MAGT1, DNAJA1, HSPA4L, DAZAP1, ACLY, TSFM, MTHFD1, CRKL, HAX1, DBI, TIA1, TOMM5, LSM14A, CIAO1, SFXN1, MRPL27, SRSF7, HMBS, DNM1L, TXNDC17, ACTN4, BCKDHA, ERLEC1, PPP1R12A, PIN1, EIF2S2, MPHOSPH10, VPS4B, RPS12, SMARCA4, ZNF622, IARS1, HDHD5, SNU13, PSPH, RPS14, TRAP1, DNAJB1, RPS20, ATP5ME, SUPT6H, GLG1, EMC2, MDH2, BKGD, IVD, PHGDH, SCAMP3, SLC3A2, FTSJ3, PHB2, UTP14A, OGT, KPNA3, DDX24, EDF1, PPP1CC, DDX17, CELF1, COMT, CLIC2, PTMA, MRPL13, POLDIP3, RPL15, CASP10, PRP4K, CPNE3, TTC1, REPIN1, DDX42, H1-5, TRA2A, POLR1G, RANBP2, DDB1, DNAJB11, DNAJC8, NOP16, PFDN6, PSIP1, LACTB2, GDI1, NUP50, MRPL11, MRPL30, SNW1, GSTK1, CUL1, BYSL, BOP1, CHID1, FEN1, SEC11A, SRSF10, TMED9, MYH10, WAS, HIBADH, BLVRA, NCBP1, PRDX6, PAICS, SPCS3, PQBP1, POR, POLR2C, C11orf98, MMUT, PTMS, CZIB, HSPE1, ZRANB2, SLC1A5, PPP3CA, SOD1, DEK, NARS1, PFDN2, NOL7, DDX21, SORD, OPA1, TACO1, LYAR, RAB1A, YWHAH, NDUFAF3, RPL13, SUMF2, CFAP47, HPRT1, CPSF3, HTATSF1, UBE2M, LMAN1, ABT1, MRPL58, NUTF2, SEPTIN1, TXNDC12, SMARCC2, GEMIN5, UCHL5, TIMM44, EIF2AK2, TPRKB, EIF3C, RPS15, HNRNPH1, ZNF24, CKAP4, HSP90AA1, NIT2, ACTR3, NDUFS1, ATP5F1C, MRPS6, AATF, EEF1G, ARGLU1, RPS25, RPS24, SLC25A11, U2AF2, DNTTIP2, POLR2E, PWP1, LGALS3, RNASEH2C, SNRPD2, PM20D2, LASP1, B2M, PSMA3, SRRM2, PPM1B, CARHSP1, PARK7, MSN, ECI2, CERS2, DEPTOR, MRPS18B, BID, INPP4A, PTBP1, G6PD, ALDH16A1, SBDS, RPS28, LRWD1, MRPS5, EEFSEC, RPS15A, PYCR1, RCN1, LSM8, SRSF6, VPS51, TOP2A, IMPDH1, ANXA7, TPD52, PLIN3, NDUFS8, AGK, PDCD5, EIF3D, BUB3, LMAN2, HNRNPM, DNAJA2, THUMPD1, FHIT, SUMO2, ZFAND5, DDX19A, ESYT1, NAP1L4, BUD23, AGMAT, LAP3, RAB3GAP1, TIMM10, COIL, MRPS27, RPL8, TIMM10B, ASS1, HMGN3, OAT, HAT1, PTGES3, STIM1, CAPNS1, GPX1, AP3B1, COASY, SF1, CDKN2AIP, HSD17B8, ADH5, RPL5, MEPCE, MTIF2, MRPS25, SRRT, RACK1, PRRC2C, LYRM7, CLIC4, HCCS, FTO, GALNT2, RPLP2, EIF3E, OTUB1, NDUFA5, CASP3, RBM26, TPI1, FMNL1, OLA1, HNRNPUL1, PPA1, BLMH, UBE2L6, PGRMC1, EMD, PAFAH1B3, VAPA, GSTP1, TLN1, TERF2IP, SAMHD1, PSMB7, COPA, NCAPH, MAK16, DTYMK, AFG3L2, GBE1, WDR18, SEC23B, SF3A1, GNAI2, SUPT5H, SND1, AP2M1, SH3BGRL3, S100A11, SSBP1, PDHX, RBM25, PALM2AKAP2, IKZF3, SEH1L, H4C1, EIF4H, COA6, DOHH, TBL2, ADK, EIF3K, RPRD1A, IQGAP2, KPNB1, SERBP1, GMFG, CPSF6, APMAP, SNRPB2, PSMA2, PSMD4, CCDC47, HMGB1, SF3A3, CCT8, SF3A2, CIAO2B, CAD, H3C1, PSMD3, BRIX1, SRP14, CYFIP2, UBE2I, RPS27, TUBB, THYN1, ENO1, DARS1, POU2AF1, XRCC1, MYBBP1A, EIF4A1, PDIA5, FIP1L1, RAD23B, ACBD3, TMSB10, SMC1A, GFPT1, NSF, CRYZ, FKBP2, NDUFV1, TARS1, RPL35, H2BC15, HDLBP, ACIN1, RPL18, ILF2, PHF5A, OGA, GALM, AIMP2, NOC2L, HSPA5, PSMD6, KPNA4, NOB1, ISOC2, RFC4, TRA2B, CAPN1, ABI1, ALDOC, PSMB4, COA3, RPL6, RBM17, OSBP, PGM1, HEXB, PA2G4, TOMM22, AHSA1, S100A10, LSM2, PNO1, DDX6, RCSD1, PPP1R7, SYMPK, SF3B3, ARPC2, APOOL, DNPEP, PPIH, SELENOF, BUD31, HNRNPA2B1, COX5A, ASNS, SLC25A22, CORO1C, INTS3, PPIE, CCT6A, EML4, SRSF2, IARS2, RPS19, ATP5F1E, CNPY3, RBBP7, TMSB4X, HSD17B12, MAGOHB, RING1, CSRP1, RHOG, PSMD12, GNAS, CAPZB, PRKAR2A, MECR, TCERG1, TRIM28, FBLL1, TMEM109, COX17, PFKM, HMGB2, AK2, PMPCA, CAPZA2, MRPL9, PRPS1, ABHD14B, TMA16, ROMO1, GRK6, GLDC, SEC24C, CSTF2, IL16, HADHA, PPID, EXOSC1, HADH, ACAA2, SMARCA5, RBBP4, ABCF2, YARS1, HYOU1, ENY2, P4HB, WASF2, GAMT, HNRNPC, TOR1AIP1, SGTA, BCLAF1, NUDT5, PAK2, ACTL6A, PSME3, DDX5, VDAC1, TPT1, MYH9, CHD4, SLC4A1AP, FAF2, UCHL3, ITPA, SLC25A1, SQOR, HLA-B, GLOD4, ALG5, RPN1, SFN, PFDN5, PSME2, HNRNPH2, YWHAG, ATOX1, PNPO, MTPN, PCNP, UBTF, MZB1, SHMT1, SDHA, DNPH1, CBX3, DDX46, PSMD2, RECQL, APRT, CALR, MRPS26, DPYSL2, COX4I1, LYPLA2, UBXN4, CNOT1, PPM1G, CD48, MRPL24, CNTNAP2, ADAR, NUCLEOLIN, TBCB, ARPC1B, SPC24, DNMBP, CYC1, EHD1, RPL12, RPLP0, PRKAR1A, VARS1, SEC61G, RBM10, SNX2, ALDH1B1, ARHGAP4, TOP2B, SH3GLB1, TARS2, NUP153, NUP214, UPF1, DCXR, MSH2, IGF2R, PDCD10, HP1BP3, MYO18A, PSMD10, COX6B1, NUDCD2, PCMT1, NR2C2AP, PDCD6IP, CTBP1, RDX, PDK1, NOP2, RAB21, LARS1, TMX2, TMED10, TNS3, COPE, NNT, RNF213, ALDH1L2, ACO2, TRMT112, FUS, S100A4, RPL14, ZC3H15, ARFGAP3, METAP1, PMPCB, DDX50, TOP1, LTA4H, GUSB, PIN4, PYCR2, SDF2L1, IDH3A, HNRNPA3, MAT2A, DRAP1, AK4, PDS5B, PBK, SNRNP40, SMARCC1, FLOT1, HYPK, PTPN11, NSUN2, PSMA6, DNAJC11, HSPB1, PBXIP1, PDE12, MANF, CCDC86, GMPS, GLA, LUC7L2, GRWD1, CPNE1, PPIF, MICOS10, RNASEH2A, ANP32A, EIF5B, CCT4, PHPT1, PURA, LETM1, IPO5, MRPL55, CSE1L, ATP6V1E1, PSMC3, MIEF1, PCYT1A, BAX, COPB2, EIF3H, MCM6, TAP1, FLNA, HBS1L, PRPF8, UBQLN1, ZMPSTE24, ZNRD2, ACSS1, CKAP5, RASAL3, UQCRB, PRPS2, GIGYF2, G3BP1, TOMM70, RUVBL2, GATD3, RPS29, ACAT2, PLEC, ARID1A, CNP, OS9, SEC22B, SPTBN1, OGDH, PDLIM1, UFM1, NOP58, RPLP1, NACC1, REXO2, ATXN2L, CCT5, RAB8A, ERP29, DIMT1, RBM12, MRPS7, TES, GLRX3, ATP1A1, SPATS2, UBE2O, ATG3, SUPT16H, RPN2, GAS2, CWC27, PFDN1, HDAC1, CSK, POLDIP2, GART, GGH, COX6C, CORO1A, FABP5, UBE2K, STMN1, RNF40, PSMA4, DNM2, SEMA4A, MRPL17, SLC25A6, GFUS, SARNP, HNRNPAB, DCPS, ATP5F1B, IDH2, PPP1R14B, PSMA7, POLR2B, ADRM1, RPL4, CAND1, DDX23, EMC7, CAPZA1, H1-2, GPS1, RAE1, CYB5R3, CMPK1, PSMD1, CTSS, UCK2, OTUD6B, ABCE1, MRPL21, CPT1A

Column: 41467_2020_15521_MOESM4_ESM.xlsx-1_16_MM1S_10_nM_Cfz_global-Gene
Caption: phosphorylation and the IR signature are causally linked. To investigate this question, we considered SRSF**1**  Supplementary Data 1
Genes (1411): SEPTIN9, RRP1B, RPS20, SET, AGPAT5, BST2, MTPN, SMARCA4, PSMC2, DLAT, PRKD2, VAPB, RUVBL1, PSMC1, NAMPT, NDUFAB1, SRSF2, NAGK, CHCHD3, RPS25, REEP5, PTPN6, MRPS7, GNB1, RPL18, CCT3, PITRM1, CCDC47, TIMM21, RTN4, MTA2, PTMA, H2BC15, HNRNPAB, ADSL, SDF4, MAP2K1, DHX9, PHPT1, RPL10, COX6C, MRTO4, HIBCH, DDX21, UBE2M, MAP2K3, EIF4G1, DCTPP1, CLINT1, ADPRS, PSMD3, RAB27A, DDB1, EIF3G, ARPC1B, PCYT2, RPS15, SNU13, DDX1, CS, DDRGK1, YTHDF2, PARK7, TMED10, CSRP1, SFXN1, ATP13A1, ANXA11, HYOU1, TAF15, NDUFS1, OXA1L, LRRC59, RPL12, CKAP5, PTBP1, TIMM13, YBX1, OPA1, RPL3, ANP32B, HP1BP3, IDH3G, TTC1, CTBP1, PSMA7, SUPT6H, NDUFS3, GUK1, LTA4H, HNRNPU, TBL3, SUCLG2, ATP6V1E1, LUC7L3, SUPT16H, SAR1A, TSN, DUT, PSMD12, HNRNPF, ACAP1, MRPL46, PDIA5, RPL36, RDH13, OCIAD1, MYBBP1A, BZW1, SRRM2, TNPO3, NAT10, SEC16A, EIF1AX, HNRNPL, PSMD13, UQCRC1, SNX2, LIG3, LRRC47, OXCT1, SOD1, RPL18A, ASS1, QDPR, SRP54, RANGAP1, UBR3, UCHL3, HNRNPA2B1, TES, VDAC1, CLTB, HNRNPA0, MRPL30, YKT6, PDIA6, RPL27, ATP5PB, NSUN2, LDHB, CELF2, U2AF2, DDX19A, SF3B5, TPP2, FAM3C, SEMA4A, PSMD7, NIPSNAP1, GLRX3, H1-10, MSN, ACTN4, BASP1, UROD, CORO1A, SRP68, RBBP7, CBX5, FUS, MESD, VDAC3, AKR1B1, ALDH6A1, MTHFD1, RPL5, LSS, CALR, SPTAN1, RPL10A, IARS1, PPP5C, KHSRP, PSMC5, PPA1, EIF4E, CNN2, MCCC1, RPN2, GLO1, BCKDHA, CYRIB, TIMCC, EIF3L, NUMA1, PMVK, PABPC1, ADA, SRSF3, TALDO1, PABPN1, MYO6, ACADVL, SRP72, HCFC1, MAN2A1, PDCD11, ACSS1, NUP210, ACOT13, ABCF2, PSPH, BCAP31, RPS23, PGP, EIF2S2, CAPZA2, EWSR1, PPP3CA, HAGH, ACP1, PSMA4, METAP2, DPYSL2, TRAP1, TOMM70, NCLN, MAP4, NOP10, BID, RPS9, GATM, RPS13, NDUFA10, SRRT, FEN1, PSMC6, RPL23, HSPA8, SEPTIN1, SNAP29, HSD17B12, TRMT10C, EEFSEC, NFKB1, TCP1, SPCS2, PCNP, TAP2, ABT1, BDH1, MKI67, OGT, PPID, HMGN2, PCNA, NMT1, TBL2, ANXA6, SEC62, ATOX1, DDX24, SRSF7, CNP, FARSB, ANP32A, UCHL1, SMARCC2, SSR4, NASP, NDUFS2, TKT, CHMP4B, RNPS1, SF3A1, UGDH, TOP2A, PUF60, PMPCB, NAA50, DEPTOR, GNAI2, HSPA6, RPL35, SLIRP, CALU, PPP1R12A, CRYBB1, HSP90B1, PFKM, LIMD1, GORASP2, RBM22, PMPCA, H3C15, RECQL, ATP5MG, SCARB2, RPL26, TPT1, CRNKL1, DDX6, GATD3, CASP3, TARDBP, ARL8B, ACTB, IDH3A, PSMD6, CSTF2T, MRPL14, ACAD9, SART1, TNS3, GMPPB, RPS11, ARHGAP4, NUDT21, ATP5F1D, EIF3M, SAE1, SPCS3, PAFAH1B1, UBA1, GSTK1, XRCC6, WDR1, GAPDH, LETM1, PCP4, PKM, PSMD1, ATP1A1, STAG2, RAB7A, GOT1, ADK, BUB3, GALM, API5, TUBB, DNAJC7, PFDN4, SLC1A4, NAP1L4, FABP5, PSTPIP2, EIF4A1, GBA1, RPS15A, TMED9, RALY, GTF2I, CLIC4, RBM17, GSTP1, UBTF, TRMT112, DKC1, CAPZB, TPI1, CCDC86, XPNPEP1, RAB21, ACOT7, PRPF3, AFG3L2, PCMT1, MDH1, RPA2, LYPLA1, UGP2, NDUFAF2, VAPA, SRP9, PHF6, ACLY, LMAN2, PDHX, SEPTIN6, LRRFIP1, TCEA1, PHF5A, DDX5, LDHA, LCP1, GLA, PGAM5, DSTN, DCXR, SSBP1, CCAR2, MRPL22, HSPA5, PHB1, PCK2, MIX23, SF3B3, EIF2AK2, PSMB9, TOR1AIP1, RPL6, NAXE, NNT, USP14, RPL15, IGF2BP2, CCT8, U2AF1, DDX47, HADHA, CD2BP2, RAB1A, CARM1, TRIM28, HSPA4, ALDH1B1, CYFIP2, IDH1, PPIP5K2, PAICS, SARNP, CHORDC1, AIMP1, PCYT1A, TXNDC12, SRPRA, COPA, RAB8A, LMNA, FKBP11, LARP1, TPD52L2, APOL2, TTLL12, MTAP, RPL32, SNRNP40, PKP2, TECR, ATP5F1A, SNRPA, CHTOP, RBMX, MTX2, ESD, DHX30, AHCY, UBA6, PSMD8, PELP1, ELMO1, DCTN1, CAPRIN1, TMED3, KIF11, RAB3GAP1, NUP98, MRPS9, BLM, HSPE1, PPP2R1A, RPL34, GGCT, PLEC, RPLP0, HSP90AA1, PTGES3, SUCLA2, NUP153, MYH9, STIP1, PHGDH, CSDE1, PRPF40A, SMC3, USP5, MATR3, WAS, NDUFA5, ATIC, COASY, HSD17B8, DARS1, ATP5PO, FASN, HEXA, CKAP4, CCT7, PRDX5, WDR82, CTSD, GPI, PDHB, PGM1, HERPUD1, VPS26A, NAP1L1, PGM3, HNRNPH2, MRPS2, DIAPH1, VAV1, BLVRA, ARID1A, PRPF8, GFM1, RSL1D1, CORO1C, TRA2B, NCBP1, SF3B1, SNRPF, IMMT, NUCB1, PTPN11, EFTUD2, CSTF1, PDAP1, RAB10, PSME2, RPL21, MTHFD1L, POLR2E, ARPC3, DHX15, NUP133, LONP1, HDAC1, PDXK, RPL27A, LARS1, PRPF31, NDUFV3, ERP44, LMNB1, GRSF1, ATP5ME, CLPB, SEL1L, CANX, MPHOSPH10, CLPP, NHERF1, G3BP1, MCM4, RPS17, FKBP4, PNP, SKP1, PRPF19, DPM3, HADH, CYB5B, SNRPA1, IPO9, SNRNP200, KGD4, P4HB, SORD, NAPA, MYO18A, HNRNPH1, BCAT2, HSPA4L, SEC24C, KIF5B, PRPF6, DNM1L, PRKCSH, THOC6, RPL7, PPP1R7, ITGB7, TBL1XR1, MAT2A, ZC3H15, IDH2, TRIP13, RPL35A, SLC1A5, UBR4, MRPL50, SARS2, PSMD14, RO60, SF3B2, IPO7, NUP93, TIMM8B, TXNDC5, SLC25A20, FTSJ3, IQGAP2, SEC13, ARPC2, RRP9, COX4I1, HPF1, FAH, RPL13, COPS2, PFN1, UQCRC2, APEX1, TPM4, ALDH1L2, GDI2, COMTD1, CYCS, CD44, RPL8, PRKDC, APRT, UBA3, RPL4, PSMB4, CCT4, TSFM, SF3A3, SMARCE1, ATP5F1C, SNX5, ELAC2, MRPL24, SNX3, RPS3, RAC1, RABL3, NONO, PSMC3, STOML2, UQCRQ, PIN4, MEF2C, RPL22, SON, CUL1, ZRANB2, GANAB, IMPDH2, CAP1, PDCD6, HSPH1, STT3A, EIF4G2, EEF1B2, EPB41, PFKL, ERAP1, FMNL1, NAA15, VPS29, LSM6, CPT1A, PTK2B, DDX18, DTYMK, RPL37A, TARS1, RBM28, RBM26, PYCR1, AK2, YWHAB, GCN1, GFPT1, SMU1, MRPS18B, PPP1CA, STRAP, PSAT1, IDH3B, RFC4, MCM2, PSMA6, HAT1, MCM3, MSH2, DBNL, CFL1, ACTR3, DNAJB11, SDHB, TCOF1, PSIP1, ERO1A, NPM3, EPRS1, AP1M1, THOC3, ARCN1, UBE2V2, TM9SF2, NDUFA8, DCAF8, GEMIN5, FUBP1, CPSF6, PSMA1, SEC23B, ELOB, SART3, PRKRA, HNRNPK, CISD1, MTREX, STRBP, CNDP2, TMX2, HARS1, ADAR, RARS1, MTHFD2, BTF3, SMARCA5, PPIG, REXO2, LASP1, RPS21, LSM4, INPP4A, GLS, ACAA2, TPR, PRPS2, EIF2B1, DCTN2, CAPZA1, CSTB, TIMM9, NIP7, NUDC, DNAJA3, UFM1, RPL9, SEC63, RPL7A, FAM107B, ZNF207, CLIC1, HSD17B4, AP1B1, TAPBP, EIF3C, RANBP1, RBBP4, HINT1, PDS5B, ARL6IP5, ANP32E, IFI16, TMPO, FARSA, DCPS, FBL, NUP50, CTNNBL1, RUVBL2, PSME1, RNF40, RPS2, EMC2, XRCC5, PUM3, NOB1, CPOX, PSMB5, MYL6, SRPRB, PES1, ALYREF, SEPTIN7, ALDOA, PCBP2, EIF4A3, CAPNS1, TOP1, FAF2, RPL24, RPF2, HSP90AB1, ATP2A3, SMC4, TXN, SND1, GOLGB1, OSBP, ADI1, SSRP1, YWHAG, EDC4, SCYL1, SF3B6, ZMPSTE24, IGF2R, EIF2A, RPS24, GRPEL1, ETF1, PRDX6, PDCD5, MRPL47, HMGA1, BAX, DOCK2, COPB1, DHCR7, RRM2, NOL6, FKBP2, NOP58, SRSF9, ISG20, TFAM, YWHAH, HINT2, ACBD3, ATP5IF1, LMAN1, HSPD1, PRDX1, MCCC2, USP7, FDXR, CYB5R3, LRPPRC, HNRNPH3, SGTA, SFPQ, PDCD6IP, MZB1, YARS1, PSMA2, GRB2, EBNA1BP2, NOC3L, ACTR1A, RTCB, PRMT1, WDR33, CAT, MDH2, RAB2A, ELOC, RPS6, DNAJA1, RPL31, PNKP, TRMT1, ESYT1, MRPL40, SRSF6, RBM14, DRG1, TMT1A, SNRPD3, CDC5L, DIS3, SMC2, TK1, HMGB1, MRPL51, KIFC1, SRM, COPG1, SQSTM1, PPP1CB, PFDN1, SLC25A1, RPRD1B, CPT2, ARHGDIA, PPP2R2A, VBP1, DPP7, TBCA, DNAJB1, CTSC, RFC2, RPSA, ILF2, ATP5PD, SERBP1, NUP205, TACO1, MCM6, PPM1G, POLR1C, CD59, SRI, RPS18, MRPL38, RPS28, DEK, SUPV3L1, RPS16, ERGIC1, SRSF1, RBM25, CLTA, VDAC2, LBR, RPA1, ILF3, EIF3B, MYG1, TOMM40, SAP18, RPL26L1, AARS1, CDK5RAP3, DGLUCY, ATAD1, PSMB6, SNRPB2, PHB2, NOP2, PGK1, RPLP2, EIF3A, ARF4, PSMD4, RPS12, ERH, ARHGDIB, MCM7, VCP, ERLIN2, CRYZ, RCSD1, EEF2, DYNC1H1, RPL28, LUC7L2, RTRAF, MCM5, DEF6, PRPS1, EMD, ARHGAP1, OLA1, NDUFA6, EEF1G, TOP2B, GNL3, H1-5, IK, RAP1B, OGDH, HNRNPC, PSPC1, GLRX, MRPL11, BLMH, EIF3J, EIF3H, BANF1, PSMA5, PRKAR2A, LYPLA2, EEF1D, ERP29, RBM15, USP9X, BRIX1, IARS2, PSMB2, UBE2L3, ANKHD1, MACROD1, MRPS34, MLEC, VIM, EIF3D, CHID1, EML4, KHDRBS1, HMGN5, PDIA4, CNBP, SRSF10, MAPRE1, DDOST, RPS5, GSR, RAE1, ATP6V1A, CAND1, SNRNP70, CACYBP, MRPL27, CDC42, HBS1L, PSMB1, PBXIP1, EIF3K, ECHS1, EIF2S1, PEBP1, TMSB4X, SUCLG1, OAT, RRP1, HSPA9, AP2B1, POLR2B, MFAP1, NACA, VPS37B, ACO2, NSF, SCP2, SRSF4, POLR2H, NOLC1, PNN, PTPN1, CNOT1, NSFL1C, SLC25A3, RBM8A, UTP18, PDK1, TNPO1, MRPL43, SDHA, ALG1, HSDL2, CDC37, LMNB2, PSMA3, GTPBP4, ALDH5A1, SNW1, RCC1, RAVER1, ACADM, RBM12, DLD, RAD50, NCAPH, HEBP1, EBF2, RAB3GAP2, BOLA2, HMGB2, DNAJC9, DYNC1I2, GSTO1, HNRNPM, HNRNPA3, PAPSS1, DDX46, FXR1, MYDGF, IRF4, NAA10, NDUFA13, ARHGAP45, UBA2, TMEM109, RBM39, LAMP1, ARF5, STMN1, TUBB4B, BPNT1, UAP1, SCPEP1, GRHPR, PDIA3, MAGOHB, CHMP2A, MVP, DDX42, SAMHD1, H1-2, NANS, NCKAP1L, TXNL1, IPO5, EIF3F, NUCLEOLIN, RANBP2, ENO2, CYB5R1, CTPS1, MTDH, GART, TIMM44, MRPL48, NOC2L, COX5B, SUB1, FKBP1A, FH, HNRNPD, TMA7, WARS1, DBI, DDX39A, MRPL15, YWHAZ, MIF, EIF5B, ACTG1, RELA, ARPC5, PSMD10, BCLAF1, LYRM7, PNPT1, FKBP8, NDUFS8, CNPY2, FUBP3, RPS3A, ACSF3, ME2, VPS35, POLDIP3, SHMT2, DNAJC10, MRPS15, CSK, S100A11, MACROH2A1, HPRT1, PARP1, NIFK, XPOT, MAPK1, COPB2, PPIF, PGAM1, USO1, ACAT1, ATP6V1G1, RPL14, ATP5F1B, RPL30, COX5A, PPIB, BUD31, EIF4B, POLD1, COX17, HCCS, DNPEP, SMARCC1, RFC3, UBAP2L, AP3D1, G3BP2, TMED2, PFDN2, ALDOC, CPNE1, PABPC4, CLPTM1L, RACK1, FAM120A, GLDC, PMM2, GOT2, HM13, EIF3E, GNB2, ABCF1, RPS19, APMAP, MAP2K2, AKR1A1, GALK1, PRDX4, COX6B1, CLTC, MRPL3, CSE1L, CYC1, RAB5C, YWHAQ, ELAVL1, CAD, ECH1, RNPEP, AIMP2, COPS3, AHSA1, ASNS, NDUFB10, ETFDH, HLA-A, SNRPD2, GGH, NHP2, ACTL6A, UBA5, CCT6A, MYH10, VPS36, FHL1, GNAI3, PSMG1, MRPL2, OXSR1, HDGFL2, ACIN1, NOP56, CCT2, MTCH2, GLOD4, SEC31A, PSMD11, COPS4, GATAD2B, SSB, MAGT1, GSPT1, EIF3I, STK26, TTN, LPCAT1, CD48, MRPL4, SMC1A, RNH1, SUGT1, RRBP1, HNRNPA1, SAMM50, PGD, HSD17B10, AIFM1, PSMC4, RTF2, NKRF, RIOX2, HEXB, ARHGEF2, PPA2, NUP88, DDX27, NDUFAF4, PDHA1, RPL23A, MSH6, PSAP, PRDX2, CARS1, NFS1, HSPB1, XAB2, UQCRB, SLC25A6, NME1, DNTTIP2, PSMB7, KARS1, LSM8, ABCE1, BSG, F11R, RPS7, RCN1, TFRC, ANXA7, TIPRL, LGMN, H2AX, RASAL3, RPL19, CHD4, DNAJC11, TUBA1B, HNRNPDL, PRRC2C, WDR12, VARS1, CCT5, GMFG, ENO1, RPS8, DDX39B, ACSL4, LAP3, CMPK1, SPRYD4, DNAJC8, HNRNPR, M6PR, DNM2, THOP1, KIF2A, DNAJA2, SRP14, RAD23B, PRDX3, PURB, PITPNB, UMPS, COPZ1, PAFAH1B3, TBCB, ALDH9A1, UBE2J1, AAMP, PFAS, PPAT, HCLS1, RPS10, SCAMP3, PPIA, ATXN2L, B2M, AKAP8, ACTR2, SH3GLB2, MRPS27, GMPS, SLC25A5, HDHD5, RPS14, ZC3H11A, TUFM, MRPL19, STIM1, OTUB1, AHNAK, SYNCRIP, EXOSC3, MRPL13, KRAS, RCC2, ALDH18A1, PUS1, GPS1, IQGAP1, DNAJC3, RPN1, AK3, IVD, RPL11, HDGF, UFL1, RAN, NARS1, TLN1, SAFB, HADHB, GRK6, ATP6V1B2, DLST, HDLBP, RANBP3, HTATSF1, EIF6, SPTBN1, MRE11, HDAC2, ANXA5, EDF1, UNC45A, BIN2, PDXDC1, CBX3, NPM1, EZR, RRP12, PRKAR1A, H3-7, GHITM, PCBP1, PYCR2, DECR1, DDX23, HNRNPUL1, GMPPA, UPF1, RBM3, LGALS1, VPS28, SQOR, TSTD1, DNAJC1, KPNB1, DPP3, ATP2A2, KPNA1, THRAP3, ICAM3, MOGS, UQCRH, PSMD2, FDPS, SPATS2, SLC25A11, YWHAE, MAT2B, CLPX, UBE2N, CDV3, UGGT1, EIF4H, G6PD, RAC2, BYSL, PA2G4, TMX3, DDX17, POLRMT, ECI2, EIF4A2, MRPL21, RPS4X, TAGLN2, PPIH, H4C1, MANF
